Paper: PMC11616735
Gene lists read by software from the paper's tables and supplementary files (Rummagene). Names were converted to human gene symbols, whatever the organism studied; row order is not kept.

Column: 1415-4757-GMB-47-04-e20230211.nxml-Table_1_--Gene
Genes (10): TNF IL6 NFKBIA TLR4 IL1B NEK7 CARD8 TLR2 NFKB1 NLRC4

Column: 1415-4757-GMB-47-04-e20230211.nxml-Table_5_--Unnamed_0
Genes (9): TLR2 NEK7 NLRC4 CARD8 NFKBIA TLR4 IL1B NFKB1 IL6
